Paper: PMC8460094
Gene lists read by software from the paper's tables and supplementary files (Rummagene). Names were converted to human gene symbols, whatever the organism studied; row order is not kept.

Column: goaa086.nxml--Gene
Caption: PDGFRA gene. Several additional variants of uncertain significance were also found, as described in **Table 1**  Variant details on the tumor biopsy performed by next-generation sequencingPDGFRAALKEGFRERBB2FGFR1GNAQPIK3CAAdditonal genes*
Genes (7): GNAQ, PDGFRA, ERBB2, PIK3CA, EGFR, ALK, FGFR1
